Gene lists read by software from the paper's tables and supplementary files (Rummagene). Names were converted to human gene symbols, whatever the organism studied; row order is not kept.

Genes (71): ADGRB3, AKT1, ALK, AMER1, APC, ARID1A, ATM, BAP1, BRAF, CDKN2A, CDKN2B, CREBBP, CTNNB1, DDR2, EGFR, EPHA5, ERBB2, ERBB4, FBXO7, FBXW7, FGFR1, FGFR2, FGFR3, FHIT, GRM8, HRAS, JAK2, KDR, KEAP1, KIT, KMT2D, LRP1B, MAP2K1, MDM2, MET, MGA, MLH1, MUC16, MYC, NF1, NFE2L2, NOTCH1, NRAS, NTRK1, NTRK2, NTRK3, PDGFRA, PIK3CA, PIK3CG, PIK3R1, PIK3R2, PKHD1, PTEN, PTPRD, RARB, RASSF1, RB1, RBM10, RET, RIT1, ROS1, RUNX1T1, SETD2, SMAD4, SMARCA4, SOX2, STK11, TNFAIP3, TP53, TSC1, U2AF1
Column: TCA-15-661-s002.xlsx-DHS-005Z-KRAS

Genes (10): CDKN2A, CDKN2B, EGFR, FLT4, KIT, PIK3CA, PIK3R1, PIK3R2, SMAD4, STK11
Column: TCA-15-661-s002.xlsx-DHS-005Z-Unnamed_1

Paper: PMC10928247
